Source: Rummagene, which extracts columns of genes from supplementary tables. Genes are given as human symbols even where the study used another organism, and not in the table's order.

Genes (20): ANAPC1 COL11A1 COL4A3 COL4A4 COL5A1 COL5A2 COL6A2 CREBBP CTNNB1 ELL FOXN3 FOXO1 GCK MDN1 MEP1A NOP14 NOTCH1 RBM19 RRP9 SKIC2
Column: main.nxml--node_name
Caption: to find the top 20 hub genes with the Maximal Clique Centrality (MCC) method (**Table 3**)  The top 20 hub genesCOL6A2COL5A2COL5A1COL4A3COL4A4CTNNB1NOTCH1CREBBPFOXO1GCKMEP1ARRP9NOP14MDN1RBM19ELLANAPC1FOXN3COL11A1SKIV2L

Paper: PMC9483787
